Paper: PMC8375662
Gene lists read by software from the paper's tables and supplementary files (Rummagene). Names were converted to human gene symbols, whatever the organism studied; row order is not kept.

Column: DataSheet_1.docx-0-ENSEMBL_ID
Caption: workflow of the study and the used statistical methods can be found in the **Supplementary Figure 1**  Click here for additional data file
Genes (54): ACSBG1, ADAM19, AIM2, ANKRD22, APOL6, ASPHD2, ATIC, BATF2, BICRAL, BLK, CALCOCO2, CD274, CSK, DUSP3, EIF2AK2, FAM43A, FCRLA, FRMD4B, GADD45B, GBP2, GBP5, GJD2, GPAT4, HIBCH, HSDL2, JAK1, JPT1, KATNA1, KLF2, LHFPL2, MAK, NDRG3, NPC2, OAS3, OSBPL10, P2RY14, PDCD1LG2, POLB, PRRT2, RASGRP2, RNPEPL1, SEL1L3, SEPTIN4, SESTD1, SIAH2, SLC3A2, SLC46A2, SOCS1, STAG3, STAT1, TRIP12, USP18, WARS1, ZNF398

Column: DataSheet_1.docx-0-HGNC_symbol
Caption: workflow of the study and the used statistical methods can be found in the **Supplementary Figure 1**  Click here for additional data file
Genes (61): ACSBG1, ADAM19, AIM2, ANKRD22, APOL6, ASPHD2, ATIC, BATF2, BICRAL, BLK, CALCOCO2, CD274, CSK, DUSP3, EIF2AK2, FAM43A, FCRLA, FRMD4B, GADD45B, GBP2, GBP5, GJD2, GPAT4, HIBCH, HLA-DMA, HSDL2, IL27RA, JAK1, JPT1, KATNA1, KLF2, LHFPL2, MAK, MCRIP1, NDRG3, NPC2, OAS3, ORAI1, OSBPL10, P2RY14, PDCD1LG2, POLB, PRRT2, PSME2, RASGRP2, RNPEPL1, SCARF1, SEL1L3, SEPTIN4, SESTD1, SIAH2, SLC3A2, SLC46A2, SOCS1, STAG3, STAT1, TAP1, TRIP12, USP18, WARS1, ZNF398
